Paper: PMC5016203
Source: Rummagene, which extracts columns of genes from supplementary tables. Genes are given as human symbols even where the study used another organism, and not in the table's order.

Column: v1.xml-Table_1-Gene_symbol
Genes (91): NDUFV1, NDUFV2, NDUFV3, TFAM, NDUFB5, HADHA, LRPPRC, CHCHD3, MRS2, SLC25A15, VDAC1, HSPA9, ATP5F1B, MTCH1, TOMM40, EXOG, COX4I1, NDUFA9, POLG, DLAT, MTFP1, ACAD9, NDUFB8, AIFM1, PTRH2, DHODH, TIMM50, CPS1, TFB1M, BCS1L, COX5B, COX5A, DECR1, TOP1MT, NDUFS7, TOMM22, LONP1, RHOT2, UQCRFS1, ATP5F1A, MTCH2, RHOT1, SLC25A10, ATP5PB, SLC25A22, GLUD1, TOMM20, AKAP1, NNT, GOT2, SDHB, ACAT1, NDUFS2, MFN1, LETM1, PTCD3, HSPE1, ECSIT, ATP5PD, NDUFS4, MDH2, ATP5F1C, C1QBP, IMMT, GPD2, NDUFAF1, POLRMT, PGAM5, TIMM23, AGK, SSBP1, HSPD1, NDUFS3, UQCRC1, TIMM17B, SLC25A11, GAPDH, ATP5PO, SLC25A1, SDHA, TOMM70, NDUFS8, PDHB, UQCRC2, SLC25A24, NDUFA10, SLC25A13, PARP1, TMEM70, SLC25A3, SLC25A12
